Paper: PMC8045214
Gene lists read by software from the paper's tables and supplementary files (Rummagene). Names were converted to human gene symbols, whatever the organism studied; row order is not kept.

Column: 11658_2021_Article_258.nxml--ceRNA_symbol
Caption: cancer. Putative lncRNA–ceRNA interactions in cancer represent a new layer of gene regulation (Table **5**)  Crosstalk between the lncRNA (CDKN2B-AS1), mRNAs, and pseudogenes in competing endogenous RNA (ceRNA) network.Data source: ENCORI for RNA interactomes supported by CLIP-seq data (http://starbase.sysu.edu.cn/)AL160290.2RPL39P26CLCN1ARHGAP44RBM6AK9USP2SPRYD7CUL3EPHA7TLK1ICMTGPD2LRRC58
Genes (12): SPRYD7 CUL3 LRRC58 AK9 ICMT CLCN1 ARHGAP44 EPHA7 USP2 TLK1 RBM6 GPD2
